Paper: PMC11007740
Gene lists read by software from the paper's tables and supplementary files (Rummagene). Names were converted to human gene symbols, whatever the organism studied; row order is not kept.

Column: mmc3.docx-3-Cytokines_pg_ml_1
Genes (10): IL10, IL17A, IL13, IL22, IL31, IL17F, IL4, IL2, IL27, IL6

Column: mmc3.docx-4-Protein_1
Genes (56): IL18, CXCL9, CXCL6, NRTN, CD8A, IL10, TNFSF11, TNF, LTA, CD40, CCL19, CXCL11, SLAMF1, HGF, CCL20, CXCL10, CCL28, CCL23, IL2, TSLP, CD6, TNFSF12, VEGFA, TNFSF10, CCL11, IL4, STAMBP, GDNF, SIRT2, CXCL5, IL5, TNFRSF9, IL13, ARTN, CX3CL1, CXCL8, DNER, CCL3, ADA, TNFSF14, CDCP1, CCL25, CST5, IL6, IL33, AXIN1, CCL4, SULT1A1, TNFRSF11B, CXCL1, IL7, LIF, OSM, KITLG, CD5, CD244
